Paper: PMC5769328
Gene lists read by software from the paper's tables and supplementary files (Rummagene). Names were converted to human gene symbols, whatever the organism studied; row order is not kept.

Column: 12864_2018_Article_4431.nxml--Gene
Caption: To perform targeted sequencing of the coding regions of **1**  Number of molecule of on-chip baitsHLA-DRAHLA-DRB1HLA-DRB3HLA-DRB4HLA-DRB5HLA-EHLA-G
Genes (7): HLA-A, HLA-B, HLA-C, HLA-DPA1, HLA-DPB1, HLA-DQA1, HLA-DQB1

Column: 12864_2018_Article_4431.nxml--Gene_1
Caption: To perform targeted sequencing of the coding regions of **1**  Number of molecule of on-chip baitsHLA-DRAHLA-DRB1HLA-DRB3HLA-DRB4HLA-DRB5HLA-EHLA-G
Genes (7): HLA-DRA, HLA-DRB1, HLA-DRB3, HLA-DRB4, HLA-DRB5, HLA-E, HLA-G
